Paper: PMC2958980
Gene lists read by software from the paper's tables and supplementary files (Rummagene). Names were converted to human gene symbols, whatever the organism studied; row order is not kept.

Column: 1476-4598-9-265.nxml--GENE
Caption: Table **1**  Polycomb genes expression in normal brain and specific tumor histologiesBMI1CBX2CBX7PCGF1PCGF6PHC2YY1EZH2RBBP7SUZ 12SIRT1
Genes (10): BMI1, CBX2, CBX7, EZH2, PCGF1, PCGF6, PHC2, RBBP7, SIRT1, YY1
